Paper: PMC10671661
Source: Rummagene, which extracts columns of genes from supplementary tables. Genes are given as human symbols even where the study used another organism, and not in the table's order.

Column: genes-14-02070.nxml--Target
Genes (10): ANGPTL3, ATG7, BTG2, CPEB1, EZH2, FGFR1, GPNMB, NPY1R, VDR, YY1
